Gene lists read by software from the paper's tables and supplementary files (Rummagene). Names were converted to human gene symbols, whatever the organism studied; row order is not kept.

Genes (42): ABTB2, ANGPTL1, ANKRD22, ARG2, BCL2L14, BMAL1, BMI1, BUB1, C1S, CALHM6, CCL2, CCR1, CLEC4D, DDO, DEFB1, DUOXA2, GK, HEG1, IFNLR1, IGFBP2, IL1R1, IMPA2, LAMP3, LGALS9, LY6E, MIA, MX2, ODC1, PIM3, PLA1A, PLEK, PUS1, RAB4B, RETREG1, RPL22, RTCB, SCO2, SERPINE1, TENT5C, TREX1, TYMP, UPP2
Column: v1.xml-Table_1-A_ISG_containing_high_frequency_of_RARE_DR5_in_gene_regulatory_region_5000_to_500

Genes (38): ABLIM3, APOL6, B2M, B4GALT5, CRP, CXCL9, DDX60L, ELF1, ENPP1, FUT4, GBA1, GBP2, GNB4, HLA-A, HLA-DOB, HLA-G, HMCN2, IDO1, IL17RB, ISG20, KIAA0040, LGALS3, MT1M, P2RY6, PARP14, PDK1, PLA2G2A, PLAAT4, RARB, RASSF5, RNF19B, SAMHD1, SP110, ST3GAL4, TCF7L2, TMEM140, TRAFD1, WHAMM
Column: v1.xml-Table_1-Unnamed_2

Paper: PMC4874888
